Paper: PMC9392724
Source: Rummagene, which extracts columns of genes from supplementary tables. Genes are given as human symbols even where the study used another organism, and not in the table's order.

Column: 41398_2022_Article_2071.nxml--Gene
Caption: or more contiguous, measured sites differed between subjects with SZ and NPC subjects (Table **3**)  Differentially methylated regions in SZLINC01623, RPL13PSLC25A34, RP11-288I21.1PRDM16PFKFB3GRWD1RGMAFGFR3BCL6IQSEC1S100A1, S100A13AGO2LINC01814GAKNDRG2UBTD1CAPN10NKD2APOEMAD1L1PPP1R3G, LYRM4NACC2SFMBT2C12orf49PFKPOBI1-AS1MSI2WWC1GRAMD4SLC25A10CAPN2AP5Z1TLE3RP11-349G13.2TBC1D16FAM107A
Genes (153): ARHGAP22 AGO2 PEMT IQSEC1 PSTPIP1 ITSN1 AKAP1 GLIS3 ZNF423 TFCP2 LGI1 TCIRG1 SORCS2 PASK S100A13 STIM1 PSD2 RAI1 INF2 HERC3 CAPN10 TECR MAPK8IP3 TWF1 CHN1 STK32C LPIN1 PPP6R2 PRDM16 AHCYL1 PLXNA1 CTDP1 OAF MTARC2 ZMIZ1 IRAG1 CDX1 RAB11FIP4 TRIB1 PLCG1 TMEM177 UBTD1 EPB41L1 BCR BGLAP TRIM8 GRAMD4 SPOCK2 TAF12 ANGPTL4 PFKP EZR GPR39 IFT122 PDXK CST3 SH3RF3 RHOQ WWC1 SLC19A1 AKR7A2 TLE3 COPE MAU2 TPRA1 ERI1 OGDH TBC1D22A TMEM120A NHERF1 SETDB1 ASPH SYNGR1 CNOT4 HADHA CFAP99 RGMA GLI2 GRTP1 AP5Z1 UNC119B MERTK TMEM94 RHOJ RAMP1 ZNF827 RASAL2 PLEKHG1 MPND FRMD4A APOE TP53BP2 ZNF385A CHRNA4 EXT2 GLUL GALNT7 ATOH8 HEYL ERI3 TBC1D16 ROR1 MAD1L1 LBP PPP1R3G CENPT PAPLN ABR PTK2B MCC RASSF4 TRAPPC9 FAM184A PTPRF EPHB2 RAB3IP PFKFB2 GDPD5 SPRING1 CAPN2 NUBPL HHIPL1 PGBD5 TCF7 MTSS2 NKD2 FGGY ST3GAL1 KIF21B SLX9 TRPC7 TNXB SMARCA2 PFKFB3 ZMAT5 SLC3A2 SGF29 FNBP1 SRGAP3 APC2 AHCYL2 CHST10 SLC1A2 COPS7B SEC14L4 SLC25A20 MSI2 CLEC16A MEIS2 MAFK FAM120A ABCA4 ACSBG1

Column: 41398_2022_Article_2071.nxml--Overlapping_promoters
Genes (17): CAPN10 ANKRD2 SPRING1 FGFR3 NDRG2 GRAMD4 PRDM16 PPP1R3G GAK RGMA PARP16 CAPN2 BCL6 MAD1L1 KCNJ14 PFKFB3 NKD2

Column: 41398_2022_Article_2071.nxml--Overlapping_genes
Genes (28): NKD2 AP5Z1 TLE3 UBTD1 GRWD1 MAD1L1 FGFR3 NACC2 RGMA MSI2 WWC1 GAK IQSEC1 BCL6 SPRING1 NDRG2 PFKFB3 CAPN2 PRDM16 SLC25A10 FAM107A SFMBT2 APOE AGO2 TBC1D16 PFKP CAPN10 GRAMD4
